Paper: PMC2875201
Gene lists read by software from the paper's tables and supplementary files (Rummagene). Names were converted to human gene symbols, whatever the organism studied; row order is not kept.

Column: 1471-2156-11-26-S1.XLSX-supple1-gene_symbol
Caption: in the CDS, intron, UTR, near gene region (promoter) and intergenic region was 77, **1**  Additional file 1General information of 408 SNPs data set. 408 SNPs were selected 87 T2D-related genes from fatty acid binding/translocation, GLUT4 (insulin-responsive glucose transporter 4) translocation and insulin signal pathways. Excel file shows the general SNP information including SNP ID (rs number), chromosomal location information and so on  Click here for file
Genes (81): ACE, ACSS2, ADRB2, AGER, AKT1, APOE, AQP2, ASPSCR1, CACNA1G, CAP1, CAT, CBL, CCL2, CD36, CD40, CLCN6, CTLA4, CYP11B2, EDN1, FABP1, FABP2, FABP4, FAS, FGA, HMOX1, HNF1A, HSD11B1, ICAM1, IL10, IL12B, IL18, IL4, IL4R, INSR, IRS1, IRS2, LDLR, LEP, LEPR, LPL, LTA, MMP2, MTHFR, NEUROD1, NFKB1, NOS2, NOS3, NPPA, PDK1, PDX1, PIK3CA, PPARD, PPARG, PPARGC1B, PRKCD, PRKCZ, PTGS2, PTPN1, RAPGEF1, RHOA, RHOQ, SEL1L, SELE, SLC11A1, SLC27A1, SLC27A4, SNAP23, SNTG1, SOD1, SOD2, SPP1, STXBP4, TCF7, TGFBI, UCP1, UCP2, UCP3, VAMP2, VAMP3, VCAM1, VEGFA

Column: 1471-2156-11-26.nxml--Gene
Caption: The best prediction rate of the SVM classifier with a RBF kernel function was **6**  List of 19 SNPs for the best combination of SNPs (women)CAP1IL10LEPRMTHFRSELEVAMP3IRS1NEUROD1SLC11A1GPX1IL4SLC27A4MMP2ASPSCR1STXBP4INSR
Genes (16): ASPSCR1, CAP1, GPX1, IL10, IL4, INSR, IRS1, LEPR, MMP2, MTHFR, NEUROD1, SELE, SLC11A1, SLC27A4, STXBP4, VAMP3
